Paper: PMC8351524
Source: Rummagene, which extracts columns of genes from supplementary tables. Genes are given as human symbols even where the study used another organism, and not in the table's order.

Column: CTM2-11-e522-s024.docx-0-WASHC1
Caption: survival of patients with primary GC, the gene set “GO_REGULATION_OF_LIPID_METABOLIC_PROCESS” (n = 383, Table **S11**)  Table S11. GO_REGULATION_OF_LIPID_METABOLIC_PROCESS  Click here for additional data file
Genes (94): AADAC ABCA1 ABCD1 ABCD2 ACER1 ACSL1 ACSL3 ADGRF5 ADM AGAP2 AGT AGTR1 AKT1 AKT2 ALAS1 APOA5 ATG14 C1QTNF2 CARM1 CCR7 CDK4 CGA CHRM5 CISH CLCN2 CNR1 CPT1A CPT2 CREB1 CREBBP CREBL2 CYP1A1 CYP27B1 CYP4A11 CYP51A1 CYP7A1 DAB2IP DDX20 DGKQ DHCR7 DRD3 EEF1A2 EGR1 EPHA8 EPHX2 ERFE ERLIN1 ERLIN2 F2 FABP1 FABP3 FABP5 FASN FDFT1 FDPS FGF1 FGF2 FGFR3 FGFR4 FGR FHL2 FITM2 FLT1 FLT3 GLIPR1 LACTB NCOA2 NCOA6 NPC2 NR1H3 PIBF1 PIK3IP1 PIK3R6 PLIN2 PMVK PPARGC1A PTK2B RACK1 RGL1 SAMD8 SCAP SERPINA12 SERPINA3 SIK1 SORBS1 STARD4 STUB1 TREX1 TTC39B TYSND1 VAV3 WDR81 WDTC1 ZMPSTE24

Column: CTM2-11-e522-s024.docx-0-SIN3B
Genes (95): ABCG1 ACACA ACACB ACADL ACADM ACADVL ANKRD1 ANXA1 APOA1 APOA2 APOA4 APOB APOBEC1 APOC1 APOC2 APOC3 APOD APOE ARF1 CCN1 CD36 CD81 CNEP1R1 CTDNEP1 DKK3 DKKL1 DNAJC15 EIF6 ENHO ETFBKMT FGF19 FGF21 FPR2 FSHB GFI1 GGPS1 GHSR GIP GNB3 GPER1 GPLD1 GPS2 GRHL1 GSTZ1 HMGCR HMGCS1 HMGCS2 HNF4A HSD17B13 HTR2A HTR2B HTR2C ID2 IDH1 IDI1 IFNG IGFBP7 IL1B INS INSIG1 IRS1 LDLRAP1 LPGAT1 MACROH2A1 MALRD1 MLYCD MTOR NCOR1 NCOR2 NR1D1 NR1D2 NR1H4 NR5A1 NRBF2 ORMDL2 ORMDL3 PIK3R4 PIK3R5 RAB38 RUBCN SCARB1 SEC14L2 SIN3A SIRT1 SIRT4 SLC27A1 SOCS5 SOCS7 STOML2 TGS1 TIAM2 TNFRSF21 WDR91 ZBTB20 ZFP69

Column: CTM2-11-e522-s024.docx-0-KIT
Genes (86): ABCB4 ABHD5 ABHD6 ACOX1 ADIPOR1 AMBRA1 ANGPTL4 ANGPTL8 APPL2 ASAH1 ATP1A1 AVP AVPR1A BBS4 DISP3 FADS1 FBXW7 G0S2 GAL GOLM1 GPAM INSIG2 KPNB1 LAMTOR1 LDLR LEP LSR LSS LYN MBTPS2 ME1 MED1 MID1IP1 MLXIPL MVD MVK NFE2L1 NFKB1 NFYA NFYB NFYC NPAS2 PDGFA PDGFB PDGFRA PDGFRB PDK1 PDK2 PDK3 PDK4 PDP1 PDP2 PDPR PIK3CG PIK3R1 PIK3R2 PLIN5 PNPLA2 POR PPARA PPARD PPARG PPP2R5A PPP4R3B PRKAA1 PRKAA2 PRKAB2 PRKAG2 PRKCD PRKD1 PROX1 PSAP PTGS2 PTK2 RAN RB1 RBL1 RBL2 SMPD3 TIPE3 TM6SF2 TRIB3 UGT1A1 UGT1A8 UGT1A9 WNT4

Column: CTM2-11-e522-s024.docx-0-REST
Genes (93): ADIPOQ ADIPOR2 AKR1C3 ARV1 BCL11B BMP2 BMP5 BMP6 BRCA1 C3 CAPN2 CAV1 CCDC3 CCKBR CCL19 CCL21 CD19 CEACAM1 CHD9 DGAT2 DGKZ EDF1 ELOVL5 ELOVL6 FAM3A HDAC3 HELZ2 IRS2 KLF4 LMF1 LONP2 LPCAT1 MBTPS1 MTMR1 MTMR2 MTMR3 MTMR4 MTMR9 NCOA1 NOD2 NR1H2 NR4A3 NSMAF OPA3 ORMDL1 P2RY12 PANK2 PEX11A PIK3R3 PLA2G6 PLPP1 PSAPL1 RGN RORA RORC RXRA SC5D SCD SF1 SLA2 SLC45A3 SMARCD3 SMPD2 SNAI1 SNAI2 SNCA SOCS1 SOCS2 SOCS3 SOCS6 SOD1 SP1 SQLE SRC SREBF1 SREBF2 STAR STAT5B SULT2A1 TBL1X TBL1XR1 TEK TGFB1 THRSP TM7SF2 TNF TNFRSF1A TSPO TWIST1 TXNRD1 VAV2 VDR ZP3
